Paper: PMC10997846
Gene lists read by software from the paper's tables and supplementary files (Rummagene). Names were converted to human gene symbols, whatever the organism studied; row order is not kept.

Column: CAM4-13-e7092-s002.docx-0-CoIP_and_LC-MS_MS_analysis_identified_proteins_interacting_with_RSPO3_2
Genes (24): CCDC85B KRT5 DCD LCN1 KRT16 KRT6C KRT14 HSPA9 HRNR KRT6A KRT10 GNG7 DSP CALML5 TGM3 KRT17 KRT1 KRT9 SERPINB3 KRT2 ACTB ALB SBSN FLG2
